Paper: PMC11176767
Gene lists read by software from the paper's tables and supplementary files (Rummagene). Names were converted to human gene symbols, whatever the organism studied; row order is not kept.

Column: mmc1.pdf-3-Unnamed_0
Genes (5): ITGA3, CLSTN2, ITGB1, PLOD2, ANGPTL4

Column: mmc2.xlsx-Supplemental_Table_S1_A-Unnamed_20
Genes (1994): SMARCA4, ETF1, GOT2, LAT, DUSP23, AP1G1, MACROD1, MAD2L1, SULT1E1, HNRNPUL1, SPATA7, KPRP, PREP, ZNF26, NAA50, PMPCB, KRT73, FH, RPA1, TXNL4A, CNTROB, PSIP1, RAVER1, RASA1, ETFA, CLUH, DCTD, CASTOR1, QSOX1, AK3, PARK7, CANT1, THYN1, PGAM1, COL5A1, CD44, STAT3, ACOX1, NAMPT, PCNA, MTBP, NID2, FARSA, RBM22, HPRT1, TYMS, METTL26, PDIA4, COPB1, CUL3, EMG1, TUBB4B, DHCR7, S100A10, MVP, PPP2R2A, ADA, RPS11, MSN, ENO3, AHNAK, TBL1X, BMP1, HSP90AA1, L3HYPDH, PDCD6IP, CNBP, EIF3I, CBX3, DNPH1, MAVS, SCYL2, UAP1, ZNF207, PDHA1, SH3BP4, IVNS1ABP, GLO1, GPHN, PCDHGA12, GMDS, XPO1, VCP, GLRX3, UBA2, NTMT1, RPL36, NCCRP1, STK24, DDX3X, KRT19, SCG2, ARFGAP3, AMBP, PUM3, ANPEP, RAB14, SLK, EIF3D, NUDT1, ACOT1, RDH11, EXT2, PTPN1, AP2M1, RPS27, SIGLEC9, OSBPL2, RAB40C, BGN, TXN, EXOSC10, SEC24C, NUCB1, TSR1, PEA15, OSGEP, MACROH2A2, AIMP1, MYL6, FBLN1, AARS1, KRT2, SERPINB8, AHSA1, DTYMK, AIMP2, RAB10, HIP1R, C1S, LZIC, SNX1, LRRC59, RBM14, IK, EIF4E, TNC, TAMM41, STXBP1, CRIP2, PDIA6, ANXA11, RPL18, ATP2B1, DNPEP, NCAPG, PDHB, TEX10, SRSF3, PFDN5, PPP4R1, H1-0, EIF2B1, EHD2, WDR12, RPL8, MBTPS1, LONP1, MAPKBP1, MAP4K4, CCT4, PAICS, TRIM9, PRMT5, DDX1, SEC23B, NR1I3, OGFOD1, TIMP2, ARPC4, PSAT1, NFYC, CALML5, SHROOM3, MGAT5, RPL12, CKB, HNRNPK, DAZAP1, BUD31, RABL6, NUDT4, ALDH1B1, PCYT2, DHX29, LGALS3, TXNDC5, CACYBP, RAB31, ILF2, MRC2, COPZ1, TCERG1, TP53RK, VIM, NUBP2, PRKAR2A, CAD, PDLIM1, CBS, FERMT2, NECAP2, USP14, PDCD5, IRGQ, ATP6AP2, CNOT1, UBE2E2, JUP, PPP4R3A, UMPS, LYPLAL1, SUMO3, LFNG, RPL18A, LDLR, KCTD12, GCN1, ARHGEF1, VAV2, GET3, SRP14, PITHD1, RBM15, ANP32B, NME7, CAPNS1, HEXB, DNAJC10, TCP1, PPME1, ERI3, RCN3, CAPN1, PRPSAP2, HSPA8, OGA, UCHL5, VASP, ECI2, KRTAP11-1, ATAD3A, LRP1, NAA15, MRPL1, ALDH9A1, RPS26, PXN, PRMT1, HAL, HSPG2, AHNAK2, ESYT1, GSK3A, TALDO1, EXOSC2, TAGLN, TFG, B4GAT1, NME1, ECPAS, OGT, AKR1B1, MARCKS, RPS3, G6PD, PPP5C, AASDHPPT, IDH3A, PRSS3, POLR1C, LTBP3, FKBP10, CTNNA2, RPL22, PBDC1, PLTP, EPG5, SART1, GLB1, PSMD13, KPNA6, GALNT5, THUMPD1, SMARCE1, COTL1, PLRG1, PPA2, HSPA9, SERBP1, S100A11, LPP, DCBLD2, RRP9, SRRT, NSUN2, MAN1A1, PAFAH1B2, BUD23, RPLP2, PDE12, DCD, CHD4, PDLIM4, CD2AP, C11orf68, SDK2, RBBP4, ZPR1, KRT80, PAPSS2, RTN4, LAMA4, PC, FKBP3, PTRH2, RHOB, KIAA1614, RPN1, EIF4G3, SRRM2, ENOSF1, PLOD3, NUMA1, RAB34, RAB1B, UBE2R2, REXO2, VPS4B, SRSF1, LAMB1, PTGR1, ACSL3, TENM3, MYH9, ACTL6A, EIF3C, EIF6, GLUD1, MDH2, RUVBL2, TPT1, DCPH1, DDX46, RPL35, ATP6V1A, ANXA1, ASCC3, FBF1, VPS35, SERPINH1, ARIH1, HSPA4, ANP32D, KPNB1, HK1, ACOT9, GRWD1, UGGT1, HMGB1, SEPHS1, AP1M1, ADD1, NDUFS2, PSMD6, LAMA5, ERH, TRMT112, HARS1, HBE1, PSMA3, TEX47, STIP1, NXF1, ZW10, ARG1, LRRC15, UBE2E1, CTNNA1, EFTUD2, FAF1, ZRANB2, FKBP7, G3BP1, NMT1, LIPG, CLEC4F, FUBP3, GSTK1, PROS1, PCBP2, KIF11, PGD, COLGALT1, LARS1, RPS4X, ECHS1, WDR77, VTN, RPLP0, ASS1, NASP, BAG2, SRPX2, MCM5, MSH2, LGALS1, ADD3, BAX, PPP1R7, FLNC, MMRN1, TARS1, SYNCRIP, RBM17, ZNRD2, C3, SNRNP40, TKFC, PGLS, CLNS1A, ATP5F1C, VPS16, KYAT3, PFAS, RELA, MYBBP1A, MGAT1, TRIM4, DSC1, SAFB, HSPBP1, NOP58, ASF1A, AMPD2, LMAN2, SERPINC1, CMYA5, BID, UBLCP1, TPRKB, ACADVL, DOCK7, TARDBP, PDCD4, AP2A2, TUBA1C, PDXK, VTA1, AK4, EPRS1, NPEPPS, SEPTIN9, COL18A1, BUB3, RPL11, DIMT1, SNRNP200, PRPF6, KLC4, ERAP1, KIF23, EIF3G, RPL29, FAHD2A, CHERP, LBR, LXN, PAPPA, NDRG1, RPL5, TBR1, PIGT, IVD, NFIX, GSTP1, PAK1, MOB3A, PSMA1, ADAM9, LRRC17, BCAT1, FARSB, KRT6A, APP, GSS, AQR, PRKAG1, TXNDC17, PRRC1, PSMD4, FUS, EXOSC5, HNRNPC, ACO2, SF1, GPD1L, FKBP5, TUBB2B, ARMC10, EIF2S1, PLS1, LYZ, COPS4, LAP3, GPX1, DPYSL2, ARCN1, SERPINE1, MTR, IDH1, MPST, TSNAX, CARM1, HEXA, USP9X, FARP1, PAM, SUB1, SF3B3, RPL9, IARS2, WDR82, PDAP1, DES, SEPTIN11, PAXX, RPS2, RPL13, LYPLA2, PSMD12, UBA5, LAMB2, DNM2, KRT81, TSN, ARPC1B, POLA2, PHGDH, LSM3, CAPZA1, POLR2H, PPP2R1A, RPS20, APRT, CDK1, RPS15, CST3, NLN, FSCN1, PYGB, RPS19, EIF3M, DHX15, EFEMP2, ATP12A, ATG3, CASQ2, USP5, FBN1, CSTA, DMRT3, CALM3, RSU1, GEMIN4, SAR1A, KRT35, TTN, FHL2, ACO1, RRBP1, NRBP1, HSPH1, PPIG, XPO7, PGM2L1, FXR1, JPT1, WDR87, SERPINA3, DECR1, STK39, RPS28, PRDX3, RPS21, MYH10, NAA25, PLCG1, PLS3, YBX1, SKP1, NQO1, RPL14, EIF3A, CRMP1, ANP32E, TOP1, CMBL, GDI2, SRSF7, STC1, AP5Z1, JPT2, NOP2, ACTA1, SND1, PGAM5, PRPS1, TRIM28, BTN2A2, MGAT2, ACIN1, ACAT1, TIMP1, CTHRC1, SPARC, DDX21, TRIP13, TRRAP, EXOSC9, EWSR1, NUDT21, STAT1, LTBP2, PPP2R5D, ASL, TUBG1, SRM, SORD, TACO1, SCAF8, CASD1, AZGP1, RRM2B, GMPPB, SPTBN1, TMSB10, AKR1A1, TMED9, FDPS, MANBA, EMILIN1, NUDT19, ARFIP1, PTGES3, YWHAH, VCAN, TUBA1A, RPL35A, CPE, KRT27, EIF4G1, ALB, LTBP1, BLMH, ATP5F1B, TSFM, TMA16, ACTBL2, TWF2, RPL37A, NXN, PRDX1, NOP56, PLD3, HDHD2, LMNA, CDV3, RPUSD2, CAND1, HGF, POLDIP3, KIFBP, ERAP2, FASN, PPP1CB, UBE2K, FILIP1L, KIF21A, KRT17, IGFBP2, AGAP3, RPL17, SWAP70, TPP2, KRT7, MTAP, ADAMTS1, RIC8A, ELAC2, MAT2B, BLVRA, CLTC, PFKP, RBM12, IFI16, KLC3, POFUT1, ETFB, BLVRB, MYO1C, NT5C, ELP2, GAMT, CNN2, ATP6V1B2, PRDM13, ACTR1A, TPM3, PNP, BRCC3, KRT1, KRT77, MTHFD1, IGF2BP1, SUPT16H, COPS3, FN3KRP, CPNE1, MARS1, U2AF1, ARF3, SMARCC1, PNN, SBSN, SMC1A, AIDA, KIF5B, OLFML3, AGL, EGLN3, DDX23, NUTF2, RANBP3, SRSF11, KRT14, UBE2V2, PRKAR1A, UNC45A, CALU, ARL8B, CLEC11A, DSG1, PKM, AK2, CAVIN1, LUC7L2, USP7, TAB1, PYGM, PRKRA, EEF1A1, RPL30, CBFB, TMPO, SRI, SERPINB1, DDX50, DSTN, NUP93, SKIC8, PABPC4, AHSG, CFL2, RAB11A, IPO11, MCM4, PAFAH1B1, DPYSL5, SNU13, ASMTL, GPS1, PGK1, PRKAA1, COPG1, DDX6, MCM2, TRAPPC3, AP3M1, METTL1, ATM, CAPG, RO60, GRN, CKAP5, STAT5B, MTREX, CD109, ZFTA, NONO, ACOT7, WDR1, TFAP2D, HAT1, MYO1B, PPP2CA, LOXL2, MFAP2, COL12A1, ASPH, ACTR5, PTPN23, DCTN4, PDXP, DPP3, RNMT, INF2, DYNC1I2, CFL1, PTPA, SEPTIN2, YES1, ARL6IP5, NR5A2, PYCR2, FKBP1A, KBTBD3, QTRT2, SEC22B, NCAPD2, LANCL1, NUDT5, SMC2, CAMK2D, AK1, STUB1, ACOT13, P4HA2, CSK, CTSB, CCT2, BPNT1, EIF4A3, GCDH, RAB3B, EIF4A1, HLA-C, PUS7, PCID2, FAM114A1, HAPLN1, KPLCE, ARPC2, EIF2B3, ARF4, CNDP2, WDFY1, RANGAP1, NES, POLR2E, LMAN1, ATP6V1C1, MATN3, NIPBL, EHD4, DHX36, DHX9, TRA2B, B4GALT4, ARHGEF7, CDK11A, PCOLCE, DIS3, SHPK, HMGCS1, SMC4, SPART, YKT6, FKBP9, UTP18, S100A9, COPS2, ISYNA1, RBM39, SFN, RALA, GLMN, PTCD3, RFC3, FAT2, MAPRE2, PSMC6, PSMG2, HNRNPD, SUGP2, DEK, RAB6A, NAE1, CALD1, ABRACL, RPS7, HSPA14, USO1, RARRES2, CSTF3, CMAS, CUL2, GGCT, USP11, ABHD11, IQGAP1, SNX12, PITPNA, PRPF4, VCL, CRB2, GPX4, COL4A5, DDX42, GSPT1, RRAS2, TSKU, MTA2, MYDGF, SRP9, EPHA2, FTSJ3, PSMF1, DNAJC2, SEC13, UGDH, HNRNPA0, FN1, NDUFA10, PRDX5, PLEC, HNRNPA3, GSTM4, COG5, PFN2, SPTAN1, GNB1, CASP3, RPL3, KHDRBS1, IARS1, ATP5F1A, PTK2, NARS1, UBA1, NCF2, EIF5B, PSMC2, MRPS27, MYL12B, RACK1, HIKESHI, DHX30, RECQL, CSTB, GBP1, ANAPC7, FAU, WARS1, MTHFD1L, ARHGAP18, DCTPP1, USP17L17, PSMD9, ACADM, RCN1, COL3A1, SMS, GCLC, MAP1S, CCDC80, YWHAB, MCM7, GSR, MATR3, GNAS, SF3A2, HINT2, RPL26, DCUN1D1, EIF2B5, VPS45, HBS1L, CAST, RPL6, RPL38, KRT71, GYG1, S100A8, SEC31A, EXOSC6, EIF5, AKT2, KRT4, ACBD3, RBM4, YWHAQ, PPIL4, PSMA5, KRT5, UROD, TRAP1, YARS1, P4HB, PDS5B, RBMX, RPL24, MCM6, RPL23, PSMD5, PFDN2, PLAU, BROX, SF3B1, SEPTIN7, GSTO1, RPS23, IPO9, EEF2, UBE2M, DYNLL2, RPA2, RRAGB, TRNT1, RPL27, AHCYL1, TNPO1, CUL4B, RAD23B, GNA11, SPAG9, PDCD11, ARPC5L, QTRT1, PHB1, TTC1, CMSS1, DERA, DBN1, PPIA, RFC5, EZR, CDC16, LMNB2, IGF2BP3, PRDX2, EIF2A, PPID, RNPEP, AIFM1, KHSRP, RPSA, NIT1, CRKL, NECTIN2, TRA2A, SSRP1, USP47, MDH1, PRPF38A, KRT84, TOMM70, PSMA2, CAP2, ATXN10, PSMG1, STMN1, RANBP1, VAPA, GAR1, PDS5A, KRT78, ANKFY1, HNRNPH2, AIP, SMAD2, ARMC6, EML3, ARGLU1, HADH, XIRP1, MAN2A1, GAS6, CNP, TUBB2A, PPP2R1B, HNRNPA2B1, MOV10, COL1A2, THOP1, POFUT2, HNRNPM, GORASP2, SEC14L2, FDFT1, MAP2K2, UBE3A, PRDX6, SH3PXD2B, PMVK, ISOC2, NUDCD1, PDLIM5, H2AC20, RPL7, UHRF1, TOLLIP, SRPRA, XRCC6, LUM, PYGL, RRP12, ARPC1A, TAOK1, PPP4C, SPC24, PA2G4, B3GAT3, ABHD14B, CFAP20, CUL1, ALDH7A1, NUDC, UBE2D3, CUL4A, CTSC, PABPC1, LIMS1, RPL36AL, RAB7A, LRRC40, U2AF2, SRP72, METAP2, SNX9, PAPSS1, TSLIG3B, ENO1, ARL2, CAPZB, TUFM, SCYL1, PAPOLA, YWHAZ, NOC2L, IMPDH2, PPM1F, DIABLO, RHEB, KRT6B, GPR158, CSDE1, LAMC1, HK2, KRT34, RPS3A, SSB, FABP5, RTCA, RPA3, DCK, FBLN5, EIF4A2, PSMB1, MEMO1, KIAA0825, EXOC2, SRP54, SF3B6, HRNR, UBR4, COPB2, SCN1A, ETHE1, DCTN5, GNL3, HNRNPUL2, GLA, KRT10, HDAC2, NETO2, ACTG1, HSPA13, TXNRD1, NPM1, PLOD1, BDH2, PGM3, CPSF6, RAB6D, SPRYD4, RALY, CLTA, PSMB6, HNRNPDL, SDF4, PNO1, PACSIN2, HMBS, ELAVL1, CSPP1, GBE1, PSMD2, FNTA, RPL10, HNRNPU, CTNND1, THRAP3, KARS1, VPS29, XRCC5, PPP2R5E, DNAJA2, GATD1, POLR2G, KIF1A, BTD, ITGA3, TUBB6, PRDX4, LIG3, PFKM, CSTF2, PPP1CA, NAPA, PSMA7, COL1A1, STC2, HADHA, HGS, FLNA, ME1, SCRN1, ADAR, API5, MTA1, SHMT2, SART3, POLR1G, NUP37, GBA1, TUBB3, PAK2, KRT9, ASCC2, IPO5, NANS, DCPS, NAT10, CCNB1, LYPLA1, RPL32, H1-3, HSD17B10, A2M, MCM3, CCT8, THBS1, RAP2C, PML, H2BC18, CSTF1, AP2A1, CASP14, TUT4, SNRPD1, AHCY, SGTA, GNB2, GPN3, RAP1GDS1, KANK3, TPM4, KRTAP13-2, TXNL1, DNAAF10, TPR, RPL13A, UFL1, SERPINF1, ANKRD31, ACTR2, TUBB8, DDX19B, DCN, DHFR, SRSF6, SAE1, HLA-A, RBM28, VBP1, COPG2, VWF, TGM2, LASP1, CCAR2, AP2B1, BCCIP, CDC5L, CEACAM8, RPL10A, RPS12, EIF3E, ARPC3, CSNK2A1, SERPINB12, PFN1, SERPINB6, BCAP31, IDI1, ACP1, STRAP, CLSTN2, CDK6, CAB39, TOMM34, DCTN1, SF3A1, HNRNPAB, RBM25, CORO1B, PARP1, TUBB4A, AEBP1, ESD, MCMBP, XRN2, ISOC1, KPNA3, USP10, KRT82, PRKCSH, RAC1, PPAT, FSTL1, HEATR1, PLOD2, NDRG3, FLNB, EFHD2, PPP3CA, FABP3, PTBP3, TGFBI, DARS1, AP1B1, COL4A2, RPS15A, FBLN2, RPL34, ATP2A2, TAGLN2, ILF3, CPSF2, CRABP2, ALDOA, CNN3, MCCC1, EFEMP1, PPIH, SH3GL1, EML4, LRTM3, ARL3, RTRAF, PTBP1, GNG12, MAP1B, RPS13, DTD1, TBCC, RAP1B, MACROH2A1, LZTFL1, PRKDC, PGM1, KRT16, FTO, NNMT, RAN, ADSS2, COPS7A, PDGFC, MVD, UCK2, ADISSP, XPNPEP1, NRP2, ASH2L, PSMA4, ALDH18A1, MSTO1, AKAP12, SARS1, OLFML2A, PGM2, CCT6A, CCN2, CSRP1, GTF2F1, CLSTN1, NAXE, NUP43, AKR7A2, UBA6, NIT2, ULBP2, GNAI2, HUWE1, HEBP1, GMFB, KCNH5, PSMD8, UBE2L3, PEBP1, PLCB3, CRABP1, KRT75, FUBP1, HDLBP, FAT1, PDIA3, HNRNPA1, EXOSC8, GLRX, MYG1, TLN1, HNRNPH3, CDC37, NUDT16, LARP1, B4GALT1, UGP2, GRSF1, PAMR1, MMP2, TGFB2, SF3B2, RPL19, SCLY, KRAS, ECHDC1, WASHC4, PFKL, PSMG3, RPL21, SNRPD3, PTPN11, LUC7L, RPS6, RSL1D1, YY1, SLC25A5, UBQLN1, HSP90AB1, SCN11A, RAB21, NIBAN2, ARPC5, SUCLA2, SNX5, GFPT1, RPS16, TUBA4A, ME2, H1-8, SNX3, ADPRS, DENR, LRBA, OSBP, SRRM1, SREK1, SDCBP, SERPINE2, TPI1, ARHGDIB, EIF3H, APEX1, UPF1, DBNL, IDH2, ECM1, GMPPA, WASF2, VSIG8, GUK1, ABCE1, RAC2, CAPZA2, GGH, CTSA, COL8A1, FKBP4, GMPS, SNRPA1, MTPN, PMM2, PSMD1, IGFBP4, SEPTIN10, BYSL, DDX5, CLIC4, COPE, COPS6, KLC1, CIMIP1, DLST, PSMB7, SNRPB, EXTL2, ATG7, PREPL, ACAA2, PSMC3, SRSF10, TPD52L2, PRSS23, PLAT, SNX6, BZW1, CAP1, EPCAM, SNX27, GSTM3, AGO1, NHLRC2, IMPDH1, FAM3C, EHD1, NOB1, SEC61A1, NUCKS1, PPM1G, APPL1, GAD2, NID1, KRT85, CYB5R3, ERI1, KPNA4, RPS8, SEC24A, SRSF8, SRPRB, ANXA5, EIF3B, NDC80, UBE2Z, OXSR1, MAT2A, PITPNB, DYNC1LI1, ADH5, STAU1, HTRA1, SEC24D, IFT27, GEMIN5, HSPA5, FMNL1, MAPRE1, PLAA, RAB3GAP2, KRT32, MMP1, RPL7L1, RPS5, SIPA1L2, SH3RF2, IRF2, ANKHD1, CAPRIN1, PICALM, ST13, PIP, TRMT5, COL26A1, NUDT3, VDAC3, RAB2A, GALK1, GPC1, ACLY, TBL2, KPNA2, PRPS2, NACA, SRP68, GRHPR, HEATR3, ACTN1, PRMT3, RHOC, IAH1, IGFBP7, CPNE3, NR4A3, HSD17B4, CYGB, MATN4, KRT36, HADHB, RARS1, SUCLG2, GDI1, GPI, XPOT, RPL31, MMS19, COL6A2, XPO5, TCOF1, UBE2V1, MMP15, SIPA1, POSTN, GFAP, DNAAF5, P3H1, RPS27A, PCMT1, ELOB, PXDN, IDE, PMPCA, SF3A3, QARS1, VAT1, DSG2, AP2S1, CTPS1, ALDH16A1, FAM170B, SNRPF, GNPNAT1, RPS24, PGP, RPL23A, CLU, EXT1, NRP1, MAPK3, TRIM47, CSPG4, VDAC2, EIF2B4, VPS26A, UCHL3, EIF3L, CNRIP1, CMPK1, ALDOC, SLC25A6, ENO2, U2SURP, UBA3, COL6A3, ATP1A2, PLIN3, SVEP1, RANBP2, POLR2B, GCLM, HSPD1, PCBP1, IPO7, LYAR, ANO8, DSP, LDHB, TBCD, VTI1A, STOM, CCT5, RBP1, THUMPD2, PSMB5, PSMD11, SUGT1, NAA10, VAC14, NAGK, CTSD, SEC23A, PPP6C, HEATR6, ERLIN1, DCXR, YWHAG, TOR1B, LMNB1, LSG1, PAFAH1B3, ADK, IMPA1, CCT6B, ITIH2, CENPV, PSMD3, HPF1, THBS2, PTX3, VAPB, RFC4, CCT3, VPS26B, HSDL2, RRM1, DDX39A, UCHL1, DRG1, ANGPTL4, PCBP3, LTA4H, DNAJC7, RPLP1, HINT1, SKIC3, TRIM25, RABGGTB, GLDC, RPL27A, CPQ, CRYZ, DNAJA1, SSU72, SMARCA5, RPL4, CIAO1, FEN1, AP1S2, SRSF9, HP1BP3, PKP1, CS, GALNT7, UBE2N, COPA, EXOSC1, TWF1, ARHGDIA, ACTR3, NPLOC4, MRI1, GSN, TBCB, CHID1, OPA1, CTBP2, PLPBP, HSPE1, CKAP4, CLPP, GLOD4, PSPC1, EIF3F, AAGAB, LRPPRC, EXOSC7, ARIH2, HDHD5, MAPK1, GNPDA1, NRDC, KTN1, PZP, RFC2, DKC1, UTP25, RBBP7, STK26, NEMF, PHB2, NANP, PPA1, CELF1, ADSL, HCFC1, PAIP1, NIPSNAP1, PSMC1, H2BC21, MPI, MOB1B, DIAPH1, PSME3, CTNNBL1, C1QBP, CRNKL1, DDX17, CORO1C, ERO1A, LMCD1, ATIC, PRPF19, SEMA3C, RAB5C, SRPK1, DDB1, PSMD7, RAD21, SEC23IP, SON, GTPBP1, IRF3, PSMA6, OLA1, RRM2, SYMPK, CPSF3, FLOT2, PPIL1, CCAR1, CDC42, BABAM2, TRMT6, SMU1, CBR1, DNM1L, FSTL5, PHPT1, H2AC1, GTF2I, EIF2S3, FAM120A, SLC3A2, HSPA4L, SCFD1, UNC119B, NCKAP1, SMC3, ACAT2, RAD51D, SBDS, RTCB, CALR, SNRPB2, FLG2, NLE1, COL6A1, TTLL12, NOL9, SNX2, USP39, RMDN3, BZW2, AP1S1, SH3GLB1, UBE2I, PSMB2, HNRNPF, GOT1, CAPN2, KRT86, KRTAP13-4, EIF4B, DCTN2, ARHGEF2, COMT, PSMD14, RHOA, TIMM50, GANAB, EEF1G, KRT13, THBS3, RPL28, PDLIM7, ILK, NTPCR, TGM3, NCBP1, NUCLEOLIN, CRYL1, CCT7, PPIB, SLC4A7, ASNS, ANXA2, NME2, NAP1L1, OXCT1, CTPS2, RAB1A, CSE1L, CUL5, DYNC1H1, KDM1A, QSOX2, PALLD, SDHA, WDR4, S100A6, H1-5, OTUB1, TARS2, C8orf33, ARF6, VAT1L, MACF1, MRE11, PPWD1, CTBP1, SIL1, MAGOH, LGR4, PSAP, HSP90B1, PARVA, GALNT2, PSPH, TKT, EXOSC4, EIF2S2, DPYSL3, LARP4, SQSTM1, HSPB1, ROCK2, ILKAP, TSLIG3A, CHLSN, TPP1, SDSL, VPS18, NEK9, AGRN, EIF3J, ATP13A1, AP3D1, LIPH, ITGB1, BMP15, AFDN, MAP4, ARHGAP1, PCCA, TSG101, PSMC5, TIGAR, PES1, PIN1, CYRIB, SNRNP70, AP3B1, GFPT2, SERPINB2, RAB4A, EEA1, EIF4G2, PWP2, EPB41L3, LRRC47, PSMD10, FMNL3, H2AZ2, SPON2, PITRM1, H3-7, OPTN, TBL3, GIT1, DUT, SRPX, KRT83, APLP2, CDC42BPB, TIPRL, TNPO3, SERPINB9, GARS1, RCC1, EBNA1BP2, DPYSL4, RABEPK, TIAL1, ELOC, MRTO4, GAPDH, TYMP, SFPQ, RPS14, TOP2B, RPS4Y1, RPL15, CROCC2, LGALS3BP, RPS10, CAVIN2, GTPBP4, ANXA6, CTNNB1, C4orf17, CCBE1, LIMA1, GIMAP8, DDX18

Column: mmc2.xlsx-Supplemental_Table_S1_A-Unnamed_21
Genes (2093): SEPHS1, ANXA1, GIT1, THBS3, ILK, IGFBP4, AIDA, BGN, NIT1, KRT86, PDCD11, CARS1, DTYMK, HADHA, YARS1, MYG1, ITGA3, H2AZ2, PTBP1, LUC7L2, SEC24C, LRRC59, SPTAN1, GPX1, MATN3, COL26A1, PTRH2, SRSF8, EIF4E, TOLLIP, LDHA, HEXB, KRTAP3-2, PTGES3, IMPDH1, NAA15, MACF1, PAIP1, CBS, GRWD1, GTF2I, HNRNPC, PRKAA1, PSMD5, DNAAF5, COPB1, FABP5, PDS5B, ACTN4, PHPT1, FARSB, EXOSC8, HSPA14, EIF4A2, NAA50, LIPH, PSMD3, NUCLEOLIN, DCBLD2, H2AC1, FILIP1L, FLNB, FAM170B, UCHL5, RPS24, FKBP4, PRKDC, SUPT16H, TXNRD1, TSLIG3B, KRT31, CCAR1, LZTFL1, NECAP2, SKP1, ANO8, RRM2, ASF1A, NUDT16, SKIC2, VTI1A, PICALM, CAD, LRRC15, MTREX, EXOSC6, UBA5, TPD52L2, RPL7A, CASQ2, QSOX2, ENO1, VIM, CRKL, DDX3X, EXOSC10, FKBP7, SNX1, HMGCS1, SUB1, EXOSC7, G6PD, S100A6, ST13, EIF5A, PSMA2, HADH, ANKHD1, AP2S1, PSMA3, ATP6V1C1, RPLP2, RPS2, RUVBL2, SMC3, MMS19, EIF4G2, HSPA9, RPS12, ASCC2, SCYL2, SPC24, SCFD1, FARP1, VAPB, PACSIN2, PDXP, TAOK1, CYGB, NR5A2, ALDH1B1, KRT82, SHMT1, TBL3, SPON2, MAPK1, MVP, EIF2A, UBE3A, A2M, UBE2L3, TPI1, KRT85, APRT, PHB1, NAPA, STOM, KRTAP13-4, CPSF6, PRKACA, IPO4, AP2M1, SNRPD1, CSPP1, YKT6, ZNRD2, GBA1, TOMM34, DDB1, APEX1, FEN1, EML4, EBNA1BP2, PLIN3, UAP1, IPO11, GSTM4, JPT1, TMSB10, LYZ, ACLY, CCT4, DUSP23, NAA10, SERPINH1, NCBP1, SGTA, ALDH16A1, PGM1, CAVIN1, PSMD13, MYO1B, SLC25A5, GTF2F1, PSMD10, HNRNPR, TAF15, SBSN, FUBP3, UBQLN1, HP1BP3, COPB2, TPP2, NAXE, DDT, SQSTM1, MRE11, RBM25, CALML5, TUBB8, PCDHGA12, RPA1, AP2A1, TCP1, CKB, THRAP3, TSG101, SUMO3, SRPX, HLA-A, SRSF1, TIGAR, PNN, LOC102724023, DOCK7, FBLN5, DYNC1LI1, SPTBN1, IPO5, UGP2, UBLCP1, ETHE1, ECHS1, DDX21, SERPINB8, TNPO1, SIL1, PPA1, UFL1, GNB1, RPS23, RRM1, LARS1, GSTO1, COL6A3, PA2G4, QTRT2, GCN1, HNRNPA0, DNAJA1, DPYSL5, AP3B1, POLR1C, PCBP1, COPS2, AAGAB, ARL2, PFKM, RPL19, PRPF6, CTSB, CKAP5, COL4A5, MAP1B, AP1S1, KARS1, RABL6, NDUFS2, RPL7L1, ADISSP, SERPINF2, RUFY1, LGALS3, AFDN, LGALS1, NR4A3, ARHGEF1, PDCD4, CTNNA2, CRABP1, BID, CSDE1, MFAP2, NXN, ESYT1, GIMAP8, CUL1, TSNAX, DDX19B, PSMG2, DLST, DEK, TBCD, TGFB2, METTL1, CHORDC1, KIFBP, ZPR1, CDC5L, PRDX4, VPS4B, TAGLN, UNC119B, ARPC2, MRPL1, ACADM, POFUT1, C1S, ERO1A, KRT73, PKP1, RPL18A, C4orf17, ARMC6, PARVA, CAP1, CRNKL1, STK26, NRP1, AIMP2, YWHAB, C8orf33, NUMA1, CLEC11A, GBP1, PDCD6IP, BMP1, DDAH2, TMED9, IRF2, SH3GLB1, GSK3A, ECI2, GFUS, ATP5F1B, KRT77, PCOLCE, EEF2, CCAR2, NDRG1, PLOD3, LDLR, LAT, DAZAP1, PTBP3, PABPC4, KIF11, IFI16, AP5Z1, KRT35, PITHD1, ERAP2, TUBB, CTSA, SRSF10, COL1A2, MYO1C, HNRNPDL, RCN1, UBA6, MCM5, GALNT5, GGCT, CNBP, ACAA2, SART1, PSPH, CANT1, CHERP, ANKFY1, NOB1, EIF2S1, CMAS, NMT1, SF3B3, TRNT1, DCPS, MMP15, PRDX5, VCAN, ECH1, HINT1, YBX1, SERPINB12, FAM114A1, ELP2, CUL5, SHROOM3, GREM1, IRF3, KRT2, HK2, THBS2, XPNPEP1, GNL1, ASMTL, SF3B6, PRSS3, PLTP, PDLIM5, CSRP1, ADSS2, PDIA6, AARS1, BCAT1, SEPTIN10, RNH1, SERPINB1, LIMS1, CASP14, YWHAZ, LYAR, RTRAF, SMARCE1, CLU, CTNNBL1, PLCB3, ALDOC, NIPSNAP1, ARL8B, PREP, HARS1, CAND1, RPS11, AK2, CEACAM8, SRPK1, ULBP2, SERPINE1, MAPKBP1, SMC4, PYCR2, EIF4A3, SPRYD4, JPT2, LSM14A, ESD, RCN3, PRKAR1A, RALA, DDX5, THOP1, STAU1, RPL35, AGO1, UMPS, RAB34, PPP2R1B, PDAP1, KCTD12, PRKAG1, ARFGAP3, BYSL, DNPH1, SEC31A, EIF3H, MGAT5, EXOSC2, KRAS, FLII, GOT2, CROCC2, NT5C, SND1, RHOB, IDH1, RNMT, HAPLN1, HNRNPL, RAP1B, RBP1, PPM1G, GALNT2, ADD1, RAB7A, MCM4, IDI1, PHGDH, BMP15, DCUN1D1, ISOC2, AK4, AP2A2, VPS45, BLVRA, DYNLL2, RPL30, MTA2, RPL24, RAB1B, PROS1, HSP90AB1, THBS1, ERI3, PRPS2, PML, KHDRBS1, EMG1, GNB2, PAPPA, TRA2A, RPL22, RBM39, MVD, DUT, ASH2L, TGM1, OXCT1, FBL, KRT34, SH3PXD2B, ARHGAP17, ABRACL, NEK9, PAFAH1B3, RBM28, EPG5, BZW2, PMPCB, COPS4, DPYSL2, UROD, NAGK, BTN2A2, ELOB, NTPCR, PAPOLA, DIS3, PPIH, USP11, RBM12, RELA, KRT33B, H3-7, RCC1, KRT16, HBS1L, FBN1, PDS5A, EWSR1, CTSD, CCT6A, TENM3, NRBP1, TRIP13, KYAT3, IK, ACTA1, SRRM1, SCLY, TARS2, RPL13, TUBB4A, KPNA4, AHNAK, LRTM3, MACROH2A2, PFDN5, CKAP4, MYL12B, YWHAQ, DHX36, CAP2, FH, LIG3, RHEB, RPL23A, CNDP2, ARFIP1, NPEPPS, MGAT2, TUBB6, RBM14, PSMB2, SIGLEC9, GEMIN5, KCNH5, SRSF6, SF3A3, PAPSS1, EIF3I, EIF3C, UBE2N, INF2, TIMP2, CDC37, PGLS, CPSF1, TIMP1, TWF1, TALDO1, TWF2, POSTN, RNPEP, NOP56, NES, IDE, PFKP, EIF5B, TOMM70, CALR, YWHAG, CMSS1, GBE1, PALLD, KANK3, THYN1, EXT2, PDLIM4, GCLC, ANPEP, SYNCRIP, POLR2E, DIABLO, NEMF, PRRC1, SNX3, ANXA2, NME7, H1-5, PREPL, ARF4, RPL36AL, VTN, PHB2, RPL4, NLE1, RPSA, NOP58, WDR82, RPL17, PARK7, H2BC18, SH3GL1, CLPP, ATAD3A, SERPINA3, RRP12, DDX17, MAN1A1, NIPBL, RAP1GDS1, GNPDA1, ARPC1A, HNRNPH1, PTPA, DBNL, MTHFD1L, HSPA8, ATP2A2, CLTC, MBTPS1, DNPEP, SNX9, RAB1A, NACA, SH3BP4, PRDX1, PSMD7, OGT, ABCF1, WDR12, MAPRE1, DHX30, CYRIB, CYB5R3, WDR36, NECTIN2, TFAP2D, EGLN3, CBR1, UTP25, HCFC1, LSM3, PFKL, NUDT1, C1R, GLRX, STAT3, MOB1B, KIF15, NID2, PSMC4, SKIC3, PTX3, HSPH1, ANP32D, YY1, ACOT13, PIP, COPS6, QTRT1, QARS1, ME2, PRPF4, CDK6, SNU13, HIP1R, RPL31, PSAT1, ZW10, TGM2, ALDH7A1, RANGAP1, CUL4A, UCK2, CANX, RBBP7, NHLRC2, COL6A2, CEP170, ELOC, CSE1L, AK1, FXR1, LZIC, RPL10, CRIP2, AMPD2, U2SURP, VASN, GRSF1, RPS18, LUM, SRI, DPP3, AP1B1, SERPINE2, EEA1, GFPT2, UBE2V1, NUDT19, METTL26, HNRNPH2, UBR4, TIMM50, RAB11A, POLR2H, IVNS1ABP, CTHRC1, NUDC, CTBP2, RARRES2, SRP72, ROCK2, LYPLAL1, IFT27, PDLIM1, CTNND1, GLRX3, RPS9, GANAB, CAPZA1, EIF2B5, DNM1L, IMPDH2, EPCAM, EFTUD2, MARS1, LTBP2, VDAC3, STIP1, HSPBP1, CS, IRGQ, USP5, AGL, GLMN, ELAC2, PITPNB, CMBL, ELAVL1, ARPC3, TNC, GPC1, AKR7A2, TRIM28, APLP2, MCCC1, CPNE1, PSMD4, VWF, GMDS, SDSL, MOB3A, DTD1, KRTAP11-1, ARHGAP18, BAX, NAP1L4, LMCD1, RAD23B, COPS3, CUL2, EIF4G1, BAG6, GATD1, YES1, TRRAP, NSUN2, HYOU1, HBE1, FTSJ3, EIF4G3, FMNL3, ARG1, UTP18, KRT13, FLNA, GLA, FARSA, KRT36, SNX5, IVD, KPLCE, UBE2D3, TCERG1, ACOT9, RAB31, COPS7A, NFYC, RRP9, RANBP2, DDX18, OPA1, DHX15, PGP, KRT14, ASNS, FNTA, HSPE1, RAVER1, PEBP1, AIMP1, KBTBD3, ADK, GSR, MAN2A1, H1-8, KRT17, EXT1, WDFY1, COPA, CPSF2, FKBP10, SLC3A2, SF1, ATP6V1B2, XPO5, AP1M1, CAPZA2, RTN4, NUP37, HSP90AA1, HSPA4, HK1, HDLBP, ARIH1, TKT, WDR1, NAT10, GSTT1, DYNC1H1, LTBP3, EEF1A1, PRKCSH, TXNL4A, GSS, ENO2, PSMD6, EIF2B1, DMRT3, CD109, EIF3A, SMC1A, SCN11A, ADA, RPL35A, CALM3, PDGFC, PPP4R3A, RPS3A, STATH, CCT3, SH3RF2, CFAP20, GDI1, DSC1, GMPPA, RPS4Y1, MTA1, CAPN1, PTCD3, PKM, EZR, TRMT5, OXSR1, PSMD9, EPB41L3, MYH9, NUP93, MCM6, SRSF7, XRN2, SPART, KRTAP2-4, DNM2, MCM3, RPS19, VSIG8, P4HA2, TAB1, RAB2A, SNRNP200, AASDHPPT, XPO1, PITRM1, FLG2, MAPK3, EMILIN1, CDV3, PSMC5, SUGP2, RPL34, CTPS2, ASCC3, SFPQ, STMN1, MAPRE2, RPS17, ATP6AP2, BTD, TXN, FAT2, UBE2E1, GUK1, LRPPRC, REXO2, SNRPD3, SRP14, DDX6, PZP, CSTF2, TYMP, AGAP3, PRDX6, DCD, GCDH, RPS15, EIF2B3, DSG1, METAP2, GPS1, NASP, PARP1, VPS18, H1-0, ANKRD31, EIF3E, TLN1, DDX1, TUBA1C, SMARCA4, C1QBP, CAPN2, EIF3D, GNL3, CDC42, HAT1, TUBG1, NOP2, DCXR, SBDS, MSN, TXNDC5, SLK, POLR1G, DNAJA2, PDIA3, GYG1, CNN3, RACK1, COL6A1, RRM2B, OGFOD1, ABHD14B, CTPS1, FKBP1A, PCNA, RPLP1, LAP3, TRMT112, SKIC8, HSD17B10, TPRKB, AHCY, COL3A1, NRP2, RAN, MMP2, OLFML2A, OTUB1, TGM3, VARS1, DBN1, TBR1, MCM7, DERA, PWP2, RALY, AQR, SEC14L2, RTCB, UBA3, PSMB1, KRT39, ISYNA1, NUP43, KRT4, ADD3, PSME2, CLSTN2, AHNAK2, IAH1, PPP2R1A, VCL, MMRN1, ALB, HNRNPM, PSMD12, UPF1, DHX9, STRAP, KHSRP, HADHB, MRI1, LSG1, PRSS1, ACIN1, NETO2, ADAMTS1, PLAA, RAB4A, ANXA11, BZW1, HUWE1, SAR1A, RPS27A, GNA11, GLOD4, DCTPP1, EEF1G, NUBP2, KRT6A, ECM1, TFG, P3H1, NUTF2, KRT84, SREK1, SNX12, ATP1A2, CBX3, DYNC1I2, MOV10, FUBP1, GAD2, SUCLA2, KIAA1614, PCID2, TCOF1, EIF5, PCBP2, RBM17, CSPG4, ANXA5, FSTL5, FN1, CCT6B, NME2, WDR77, GNG12, EIF3F, FKBP3, GFPT1, EIF6, PIN1, KRT80, PSMC3, SERBP1, PRPF31, PLAT, PSPC1, KRT7, G3BP1, ATXN10, PDHA1, ACTN1, SARS1, ZNF26, SART3, HSPA5, MAP2K2, WASF2, ARHGAP1, GPHN, PPP1R7, ARHGEF7, CRMP1, GSTM3, NAMPT, HSPA4L, PAPSS2, ME1, PLOD1, GFAP, ATP12A, SRSF9, CCNB1, ALDH9A1, RBM4, BCCIP, FBLN1, GDI2, PGM2L1, EXTL2, EIF3L, ACAT2, CNP, RPL27A, CAPRIN1, KRTAP13-2, GPN3, PDXK, SCRIB, MIF, CCT8, NANP, VPS26A, AKT2, MAT2B, TRIM47, TSN, HMBS, COL8A1, RABGGTB, TBCC, RPS4X, IPO7, SMS, UNC45A, FN3KRP, AP1G1, NIT2, C3, TUT4, RPL8, KLC4, TPM4, KDM1A, TUFM, AARSD1, SNX27, NSF, SNRNP70, GAMT, LMNA, WARS1, ACO1, IGFBP2, HSPA1B, PRPSAP2, PPP1CB, SEMA3C, SORD, RPL21, IQGAP1, FAU, LAMB1, RAC2, PRDM13, MACROH2A1, PPIL4, CNRIP1, SERPINB9, RAB3B, NFIX, SFN, PGK1, MTMR9, LMNB2, CRABP2, SRP68, CUL4B, PLD3, PNO1, MAD2L1, RCC2, SDHA, PSMA6, DHFR, CCT2, CDSN, FTO, AKR1A1, LARP1, CSNK2B, CSK, COTL1, YWHAE, DNAJC7, LGR4, CNOT1, KRT1, RARS1, ALDH18A1, PYGL, NUDT3, GAR1, USP47, UCHL1, BUB3, GALK1, UGGT1, RPL5, RPL11, ACTR2, SMC2, PSMG3, ARPC4, RPS5, RABGGTA, SIPA1L2, DCTD, MTCH2, SEC61A1, ILKAP, LONP1, PRPF8, SCN1A, TRMT6, STK24, ASL, ENO3, TAGLN2, SDK2, EIF3G, PCYT2, RPL38, EEF1D, ACACA, WASHC4, RFC4, CUL3, NCAPG, KRT5, IGF2BP1, BOP1, CDK11A, BLVRB, RPL27, HPF1, CACYBP, ATIC, CCT7, RAB6D, PAM, DENR, ATP2B1, TPM3, AP3M1, ARPC5L, CIAO1, DDX39B, RPUSD2, ECPAS, IGFBP7, BDH2, DDX39A, KRT9, MRPS27, AHSG, HSPA13, ARIH2, TACO1, FDPS, GLDC, PDIA4, PSMD8, RAB14, PAFAH1B1, RAC1, PLOD2, PSMD2, H1-3, IDH2, SF3B2, MTHFD1, CMYA5, SLC4A7, RPL15, RSU1, PCMT1, VAPA, PSMB6, ETFB, CPNE3, ACTR5, TSKU, CCDC80, SUGT1, H2AC20, KPNA3, DSTN, RPL26, PAICS, RAP2C, GATAD2B, POLR2G, PAFAH1B2, RPS7, PSMC1, VAT1L, PPP4R1, KIF23, FAM120A, ADAR, RFC3, TSFM, HGF, TSLIG3A, ILF2, MYDGF, NDUFA10, UBA2, OLFML3, HNRNPH3, RPL36, LAMA5, EXOSC9, ALDOA, ARCN1, RMDN3, MTPN, PRPF38A, SEPTIN9, HEATR1, GLUD1, PDLIM7, HDAC2, GAPDH, THUMPD1, KIAA0825, MYL6, DCTN4, HNRNPU, MATN4, FASN, HAL, RANBP1, FDFT1, NCF2, SEC23B, CASP3, EIF4A1, P4HB, ARHGEF2, USP9X, RPL18, PPME1, NXF1, EML3, IPO9, LFNG, SEPTIN11, HEATR6, WDR4, ARPC5, GPD1L, PPP6C, CLEC4F, RPS16, RBMX, TBL2, L3HYPDH, ARMC10, SEPTIN2, KRT78, RPL29, LGALS3BP, RTCA, SRRM2, EHD4, RRAS2, RSL1D1, ACTR1A, SNRPF, AP2B1, RPL13A, PTPN11, SMU1, NIBAN2, PPM1F, KRT19, UGDH, CFL2, CDC16, HDHD5, COPG1, ACOT1, VASP, PSMC2, RUVBL1, COL18A1, SNX6, OSBP, CHD4, TMA16, UBE2R2, HGS, RPS3, KLC1, LBR, TXNDC17, PRKRA, PIGT, UBE2K, SRP54, RFC5, VPS11, GMPS, FKBP5, PSMB3, RAB3GAP2, UBE2I, FMNL1, ABHD11, MYH10, MSH2, AIFM1, STXBP1, BAG2, WDR87, PMPCA, PPIA, PFDN2, GSPT1, HSP90B1, TAMM41, PBDC1, DARS1, CRYL1, TTLL12, MSTO1, ETF1, HPRT1, LTBP1, SCYL1, USP39, PPA2, LAMA4, BUD31, CALD1, GORASP2, SIPA1, CHLSN, SERPINF1, PCCA, ATP13A1, AKAP12, PXN, SF3B1, POLDIP3, COLGALT1, PMM2, MPST, EXOSC1, S100A11, VAV2, CAST, GNPNAT1, AKR1B1, MATR3, AEBP1, PSMB5, SSB, GET3, TUBA1A, TIAL1, EIF2S3, SERPINB2, HDHD2, SAE1, RAB40C, LAMC1, RBM22, PSMA5, KRT83, RPS6, MAGOH, GAS6, STC2, RPL28, ACBD3, POLR2A, VAC14, PTPN1, TPT1, RPL32, PDE12, ARF3, FUS, COL5A1, CPSF3, B4GALT1, RAB6A, LIMA1, PDCD5, ERAP1, STAT1, DSP, ANP32B, PLEC, LMNB1, PRPF19, OGA, TMPO, KPNA6, RPA3, SRSF3, HSPD1, GOT1, ITGB1, KRT27, PFAS, DDX50, OSBPL2, KRT10, CMPK1, ANP32E, GSN, TPR, NUCKS1, LUC7L, ATP5F1C, PPP1CA, ETFA, DDX46, PRMT3, TOP2B, TTC1, PSMG1, GPR158, UHRF1, MAP4, API5, METRNL, CPQ, GMFB, DECR1, MAP4K4, PAXX, PTPN23, TUBB4B, AGRN, COL1A1, PRDX3, EFEMP1, NPM1, ZYX, NTMT1, XIRP1, XRCC5, AZGP1, B4GAT1, TNPO3, BRCC3, NDRG3, ANAPC7, COMT, APPL1, C11orf68, FSTL1, OPTN, LXN, OSGEP, SRPRB, DCTN5, PLS3, PRMT1, POLR2B, XPOT, CPE, MARCKS, PNP, DCPH1, TBCB, PGM2, SNRNP40, SPATA7, CSTA, ENOSF1, RPL7, SNX2, MAP1S, PYGB, KPNA2, RABEPK, DES, PFN1, CD2AP, TYMS, PPP2R2A, PGAM5, RAD21, RPS27, FERMT2, PTGR1, STC1, NRDC, ACTR3, CNTROB, RPL3, ACTG1, FAM3C, EIF3K, PPP2R5E, NME1, RIC8A, SHPK, NAE1, COG5, PSIP1, RANBP3, TGFB1, SYMPK, ACO2, PSMD14, RPS20, COL12A1, KPRP, LRP1, PSMA7, STK39, LYPLA2, PDHB, KRT6B, QSOX1, ADAM9, LRRC17, NUDCD1, SUCLG2, TOP1, PCBP3, TEX47, PGM3, EXOSC5, BCAP31, FBF1, MCMBP, DHX29, TRIM4, ACADVL, TBL1X, CSTF3, MRTO4, RPL23, ARL3, RHOC, RO60, ISOC1, TBC1D9B, AP1S2, MTBP, KRT32, RPL6, MTAP, SEPTIN7, MTR, VPS26B, GNAI2, SCRN1, PPP2R5D, ARHGDIA, NR1I3, RAB10, MANBA, NCKAP1, CTSC, EEF1B2, CCT5, PSMD1, LANCL1, PYGM, SEC23IP, ARPC1B, PAK1, ARL6IP5, TXNL1, RRAGB, PFN2, CFL1, CTBP1, STUB1, LYPLA1, HINT2, OLA1, FABP3, FAT1, TEX10, TUBB2A, KIF21A, AHSA1, CLUH, CAVIN2, UBE2V2, CAPNS1, UBE2E2, FBLN2, KRT75, GTPBP1, CASTOR1, TRA2B, TRIM25, MDH1, SMAD2, EIF2S2, TUBB3, ACOX1, GLB1, CLSTN3, CAMK2D, SPARC, SAFB, NAA25, APP, AHCYL1, ANXA6, ACOT7, B2M, YWHAH, IMPA1, COPE, GSTP1, RBM15, NNMT, SSRP1, RPL14, FHL2, SEC13, EIF2B4, DNAJC2, GART, COPZ1, IDH3A, RBBP4, HNRNPK, SSU72, TRAP1, ANGPTL4, PLRG1, NDC80, RECQL, PPP3CA, SCAF8, CYFIP1, PPIB, SNRPA1, HIKESHI, NOL9, PUS7, ACTL6A, PPWD1, SLC39A7, PLCG1, EFHD2, S100A8, ZNF207, ERH, PLS1, NANS, ADPRS, DDX23, HNRNPA2B1, HNRNPD, PEA15, SMARCC1, DRG1, IGF2BP3, LRBA, NUDT21, PGD, DCTN1, FKBP9, XRCC6, CDC42BPB, TUBA4A, THUMPD2, LAMB2, SCG2, STAT5B, PSMA1, SEC24A, CBFB, DHCR7, S100A9, HEBP1, SULT1E1, SF3A2, KRT81, USO1, PCK2, RFC2, DCN, PXDN, PGAM1, PTK2, RHOA, RPS10, MYBBP1A, EPRS1, EIF3B, CDK1, BROX, SF3A1, PUF60, KIF1A, CTNNA1, KRT71, HRNR, USP17L17, HNRNPA3, RDH11, JUP, ATG3, IARS2, EFEMP2, ACSL3, EPHA2, PLPBP, RAB5C, EIF4B, CSTB, SERPINC1, POFUT2, SEC24D, UBA1, USP7, NAP1L1, XPO7, RPL37A, COPG2, PSME3, WEE2, DPYSL3, PSMB7, MEMO1, HLA-C, CRYZ, RPS15A, SNRPB, BLMH, CD44, PRDX2, GRHPR, TPP1, ATG7, SRPRA, NONO, RPS8, HSDL2, LPP, NUDT5, HNRNPF, PSMC6, VBP1, MDH2, SVEP1, RPS25, CNN2, VDAC2, ATM, AIP, TGFBI, ACP1, RPN1, GCLM, LLGL1, UBE2Z, MRC2, VPS29, PES1, PLAU, TKFC, GRN, RPS26, CASD1, KPNB1, PC, GALNT7, CTTN, UCHL3, RAB21, GARS1, DPYSL4, CHID1, LDHB, KIF5B, TTN, RPS21, TSR1, ASPH, AK3, CIMIP1, PSAP, CCBE1, SEC22B, DSG2, CSTF1, HNRNPUL1, SDF4, SHMT2, SWAP70, SRP9, EIF3J, CTNNB1, LTA4H, ADSL, PPP4C, PPAT, NARS1, PPP2CA, SEC23A, PPIG, DNAJC10, RRBP1, USP14, EXOSC4, BUD23, AP3D1, HEXA, NUDT4, PRPS1, SRSF11, H2BC21, TARDBP, MACROD1, DDX42, ACTBL2, DCK, ZRANB2, SMARCA5, FLNC, KLC3, CSNK2A1, FSCN1, B4GALT4, GPX4, TRIM9, HTRA1, CELF1, SDCBP, HNRNPAB, FAHD2A, VPS16, LRRC40, SERPINB6, SPAG9, GPI, CORO1C, RPS13, MAVS, CST3, IARS1, TOR1B, ATP5F1A, NCCRP1, MMP1, CAPZB, GEMIN4, EIF3M, RASA1, GTPBP4, MCM2, CRB2, CARM1, PMVK, LMAN2, ZFTA, LIPG, CENPV, AMBP, HSPG2, FLOT2, ERLIN1, PITPNA, NUCB1, RPL12, CCN2, NID1, RPA2, ECHDC1, TP53RK, GMPPB, B3GAT3, LARP4, PUM3, NOC2L, KTN1, GSTK1, CALU, PPP5C, PRKAR2A, PSMF1, SLC25A6, PPID, VTA1, COL4A2, LASP1, TUBB2B, LMAN1, S100A10, MAT2A, VCP, PRMT5, MGAT1, CORO1B, PABPC1, FAF1, PSMD11, RPS28, SMARCB1, U2AF2, PAMR1, CLIC1, HNRNPA1, NQO1, PAK2, GLO1, TRAPPC3, GGH, DIAPH1, RPS14, USP10, SRRT, ACAT1, ABCE1, PSME1, SRPX2, CLTA, PSMA4, GNAS, HSD17B4, LOXL2, ARHGDIB, EHD2, ILF3, ADH5, SRM, NLN, MPI, PPIL1, U2AF1, CLSTN1, CUTA, CAB39, TBCE, TARS1, VPS35, EXOC2, TIPRL, UBE2M, NPLOC4, PRSS23, HSPB1, BABAM2, HEATR3, ERI1, ASS1, NCAPD2, RAD51D, DCTN2, DKC1, VAT1, ARGLU1, ITIH2, SNRPB2, POLA2, CAPG, ATP6V1A, SON, DNAAF10, DIMT1, CLIC4, LRRC47, ARF6, RPLP0, HNRNPUL2, BPNT1, EHD1, HMGB1, RPL10A, CLNS1A
